Gene lists read by software from the paper's tables and supplementary files (Rummagene). Names were converted to human gene symbols, whatever the organism studied; row order is not kept.

Genes (31): ACTG1, ACTR1B, ADD3, AKAP6, ANKRD36B, ARL16, ASAH2, ATP13A1, BACH2, BAHCC1, BCAS3, BEGAIN, BOD1, C14orf39, C1GALT1, C2orf92, CADM1, CCDC137, CCDC57, CDH9, CILP2, COPB2, DCXR, DIS3L2, DLK1, DPP8, DRD1, DUS1L, EEF2K, EFCAB12, MAPDA
Column: 40101_2023_341_MOESM1_ESM.docx-0-ACOT13
Caption: Findings in previous genetic studies of myopia [4, **1**]  Additional file 1: Figure S1. The myopia prevalence distribution. Global myopia prevalence by region. Myopia prevalence records were extracted from previous studies1,2, and re-arranged by continents, comprising 175 studies and 64 countries. Figure S2. Population branch statistics (PBS) of myopia-associated SNPs from a myopia GWAS3. (A) PBS of FIN, TSI, and YRI. (B) PBS of FIN, BEB, and YRI. (C) PBS of FIN, CHB, and YRI. FIN. Genotype data from 1000 genome project (1KGP)4. FIN: Finnish in Finland; TSI: Toscani in Italia; BEB: Bengali from Bangladesh; CHB: Han Chinese in Beijing, China; YRI: Yoruba in Ibadan, Nigeria. Figure S3. Plots of Two-sample Mendelian Randomization analysis5 between sleep duration and myopia. Analysis results see Table S2. (A) Scatter plot representing effects of exposure (sleep duration) to outcome (myopia). (B) Forest plot, both MR Egger and IVW showing positive correlation of sleep duration with myopia (binary, OR) that longer sleep duration leads to higher risk of myopia. (C) Leave-one-out sensitivity analysis, measures whether the thorough effect was biased by a single SNP of large effect; not all the error bars are larger than 0 stands for influence from SNPs of large effect sizes. Table S1. 133 gene symbols resulted from KOBAS-i gene-list enrichment analysis. Table S2. Correlations of allele frequencies and environmental factors in all 26 1000 Genomes Project populations4. Table S3. Two-sample Mendelian randomization analyses in myopia and related factors

Genes (18): FASN, FBN2, FSCN2, GATAD2A, GLS, GMIP, GPATCH1, GPC6, H1-8, HACD3, HAPLN4, HGS, HLA-DPA1, HLA-DPB1, IFT122, IGDCC4, INTS14, KCNQ5
Column: 40101_2023_341_MOESM1_ESM.docx-0-ENSG00000227033

Genes (29): LHX4, LPAR2, LRRC45, MASP2, MAU2, MBD3, ME3, MEX3D, MGAT5, MRPL12, MYO5C, NCAN, NDUFA13, NKX2-2, NPLOC4, OR12D3, OR2J3, OR5V1, OXLD1, PAPPA, PBX4, PDE6G, PDIA3, PGBD1, PPARGC1A, PRKG2, PSMG4, RAC3, RFXANK
Column: 40101_2023_341_MOESM1_ESM.docx-0-L3MBTL4

Genes (29): RHPN2, SETBP1, SLC14A2, SLC16A3, SLC22A23, SLC25A10, SSU72, STAT1, SUGP1, SUMF1, SYT14, TARDBP, TCF12, TOR1AIP1, TOR1AIP2, TP53BP1, TSPAN10, TSSK6, TUBGCP4, VWA3A, WDR25, YJEFN3, ZCCHC8, ZIC1, ZNF101, ZNF14, ZSCAN26, ZSCAN29, ZSCAN31
Column: 40101_2023_341_MOESM1_ESM.docx-0-RHO

Paper: PMC10621121
